Gene lists read by software from the paper's tables and supplementary files (Rummagene). Names were converted to human gene symbols, whatever the organism studied; row order is not kept.

Genes (698): EXD2, BIRC5, SPRY2, PTPRC, OPRK1, PTK2B, SPN, TRAF7, FAS, WNT5B, OR8A1, PGM1, MMRN2, CALM1, NOL8, AQP1, FIG4, WAPL, SCARF1, CATSPER1, PTTG2, BPNT2, RHOU, BCAT2, RTCB, NCOA6, IKBKB, TAB2, TBX20, RPS4X, IMMP2L, ITIH3, PDX1, EGFR, GBP2, PEX3, NR1I2, TUSC3, ESPL1, CCL3L3, NPEPL1, VCP, FGR, NUP62, FGF2, VAX2, CRYZL1, SOCS5, ZGPAT, PRELID2, IFT25, TREML1, HNRNPH2, IRAK3, RUVBL1, USP44, FGB, GCG, NMI, AEBP2, MEF2D, CTNNB1, YES1, SIRT3, RARG, KCNG1, IL17RA, SLC9A1, LYVE1, PRKAG2, CHRNA7, ELF3, MYO7A, UBQLN4, F2R, UNC45B, RARB, PPP3CC, FBLN5, HBA1, DAB1, CDK1, HPS4, RBP4, ANG, TARS2, DICER1, TLR8, FMNL3, TRIP6, RALGPS1, OAZ3, SPAG5, PSMD2, RPL22, FZD7, BTN3A1, SRCIN1, STAB1, IL1B, TBX3, PIWIL4, SLC39A2, RBM44, RAB23, NF2, SETD3, SEC24C, SLC27A4, DNM3, RILP, LAMTOR5, ZFP37, KDM6A, KIF22, POP4, SMAD3, ATXN2, VMA21, NUDC, SLC16A1, DNAJA3, CUL2, ATP5MC2, TNF, PRKCZ, ACSBG1, CD38, CREB1, SEMA3F, ANXA3, GABRR1, NUP107, HDAC4, KRT71, HIF1A, RPS9, ANO7, TCF15, SNX33, NTF3, NQO1, RIPK1, NSF, IRS2, EPHA2, BARX2, SMURF2, PIEZO1, PROS1, CHUK, APBA1, GHSR, DAB2IP, FLNA, REP15, DEFA1B, MCM5, CXCL9, RAB24, PLCH2, PLCB1, UST, HAND2, KCNK3, PSMD14, TUBGCP6, NPAS2, BSG, FOXM1, SAR1B, KCNA1, APOH, DNMT3B, CYP24A1, POLDIP3, E2F4, STEAP1B, OBSL1, CACNA1E, USP46, SBSPON, GNAQ, TRAF6, BCL6, P2RY1, ITPR3, FGF18, GREM2, APBB1, HTR2A, MMP11, ATP1A2, HELB, SACK1D, CALCOCO2, CHIA, SEMA3B, ARHGEF5, ELOC, GJA1, PINK1, TRIM37, PORCN, DHCR24, NLRP3, CX3CL1, KCNS1, SOCS3, NEDD4L, TNFRSF8, KANSL1, CACNA1B, SORL1, MUC5AC, TNFRSF1B, TICAM2, SKA3, SLC5A7, USP9X, NOS1, ANK2, BMP8A, PVALB, CKMT1B, KCNK15, EZH2, NR5A1, HSD3B2, PCSK9, FBP2, MYO5A, TXNRD3, PPFIBP2, RILPL2, C1QTNF12, ADRA2B, ITGB5, PFKM, MATK, TMEM178A, PSEN1, NPTN, MDM2, PROC, NUPR1, PFKL, GNAL, CCL5, ARHGEF7, CROT, GPR158, BRAF, SLC17A7, ATP5MG, SERINC5, PSMC4, TRIB3, PKD1L3, HOMER1, ACKR3, HAT1, ABCG1, UTRN, MMP15, ADCYAP1, KIF19, P2RX7, RUFY3, PSMD6, EIF2B1, DAAM2, PRKDC, SEMA3D, CPEB3, SPAG1, GRIK1, R3HDML, RIPK3, APEX1, MIOS, CTSB, ABCA12, L3MBTL1, CDH1, TNK1, JAG1, EPB41L5, PRPF19, HCLS1, VAMP4, TIAM1, MAD2L2, ASNS, SETD7, TNC, RYR3, PID1, SGSM1, ADH7, AMPH, PRPF31, NR0B2, MTCH2, GNAT3, PSMF1, ADSS2, NKX2-2, BTBD10, TMEM115, TACR3, TMEM123, MBL2, PTPRZ1, DMD, CAV1, MYO1E, SRGN, GBP5, SLC6A17, DEDD2, RCC1, INPPL1, HLA-DRB4, UBE2N, RNF139, BAX, VDAC1, TBC1D3, DOCK2, GK, OR4C6, HGF, FOXL2, B9D1, TSC2, PSMC6, SEMA4D, SRGAP2, ANXA7, ZNF84, SLC9A4, SCARB1, NKX6-1, RAC1, ST8SIA2, KRTAP3-3, CSPG4, STAT5B, KIT, PLA2G6, DNAJC1, KCNE3, SCMH1, AGTR2, MYO3A, RASSF2, MXI1, GAS2L1, NSD3, RPS7, THTPA, GNAO1, FITM2, CCSAP, ADAMTS1, LY9, NOG, DHRS7B, RPS6KA1, MAP7, SPPL3, FGF9, GLS2, PTPN5, RAPGEF1, BRK1, COL6A1, LRRK2, GPAT4, RNF213, UBE2E1, GLI2, RAMP2, PLCL2, PAFAH1B1, SLC22A12, TMEM150A, ANAPC5, TARDBP, GBGT1, HCN1, WDR62, GLIPR2, DACT1, WASF2, DNM2, FUZ, PHOSPHO1, POLR2E, SMG1, TNPO1, HSPA1L, IFNB1, KLF13, MED1, WDR1, SRF, THNSL1, UTP25, NUB1, PPP3CB, RAB10, GHRHR, PANX1, DNAH1, PLXNA3, PDGFB, ARL1, KCNA6, CYFIP2, CAVIN3, YWHAH, OR51F1, CIB1, PMM1, G6PC2, NOD2, ACVRL1, PRKD1, DTNBP1, SMURF1, LPAR1, SRC, TRAF3IP2, PTGER4, LDB2, PRTN3, CRY1, TKFC, CLIP3, SOSTDC1, KCTD16, SATB2, SEMA7A, CEP192, NCBP2, APOA2, CACNA1S, CLCN3, OR2T29, DLX2, NEDD9, PCYT1B, CCNL2, PLEKHA5, GNG5, GSK3B, ETV4, VNN1, CAPRIN2, NEU2, MAP2K4, TLR2, CNTN4, APOE, CXCR5, GPR37, ATP1A3, POC1A, CHRNA4, MAP2K1, IDH3G, CLDN19, PIK3CD, TNFSF11, NOD1, MTSS1, POU3F2, CYP7A1, SLC6A5, CYTIP, LCK, NLRC4, PRDX4, UBE4B, SOX3, EIF4E, GRIA1, ATP2C1, HEXB, GTF2H4, NFIL3, EPS15, MAGI2, TESC, TXK, TRAF3, KRT8, FGD3, WNT9A, IFT122, DLD, H2BW1, SLC30A2, HELLS, TCF21, PRKCH, PAK5, OR6X1, UBN1, LLGL2, CXCL6, RGS19, PRKCI, BPY2B, ALG9, ABI1, TOMM22, TNFRSF11A, FGF13, PIK3R5, PIK3CG, PPM1H, BDNF, FZD5, PALLD, PTN, RANBP2, TNS2, SERINC4, NOTCH3, OPN5, AURKC, FGF7, PSIP1, AIF1, FANCI, REV3L, KCNMA1, BDP1, DUSP6, OR10G9, H4C14, TIPE2, TH, RARA, RFTN1, FOXC2, UBE2D1, MISP, MUC12, SLC30A10, DTX2, CHRND, LGALS16, ENTPD3, DPY19L1, RHOV, APAF1, PKN1, PIM2, NHERF1, GNAT1, RASGRP1, RNF38, SLC19A3, EXOSC9, GGT6, CNOT6, MISO1, LHX9, SEC23B, APEH, H3C10, OR4F5, WTIP, AMHR2, FADD, IRF5, SLC26A8, CACNG5, ANK1, FMOD, ROCK1, ETV7, SDHAF2, MTMR2, KCNJ2, USP22, MCCC2, CTSZ, EDNRB, CCNB1, GAPDH, PALS1, ADCY3, SEMA6B, HLA-DRB3, TGFB1, AURKA, DENND1A, FABP6, ARFRP1, ASB2, ATP6V1G2, ULK2, WDR83, SLC2A4, NUDT19, WDR5, H4C5, SMAD7, LGALS1, HSD17B3, SPIN2B, KLRC4-KLRK1, IL33R, CASP8, TP53, RANGRF, ING3, MAG, DRD2, RPL22L1, SCN2B, C1QBP, CAV3, IRF9, THOC5, NCOA2, HGS, PLSCR5, DLL1, GRIN2A, VASN, ALOX5, E2F7, RAB3IP, RPS6KA4, GALNT7, UGCG, YIPF6, SNX15, GHRL, MAP1S, CD3G, RHO, FGA, CTTN, UCP3, CBR3, SOD3, SNAP25, INS, PIK3R4, CARMIL1, KRT1, SOD2, SYT2, WNT16, CDC27, UBC, INSR, HDAC1, SIRT2, PTK7, ABCB1, ACADL, TLK1, TBC1D10C, MCRS1, PSME4, HPD, APOA4, TTLL6, CTPS2, OSR1, ALDH1A3, TAL1, DHFR, CCL28, SPON2, MMUT, AZU1, STK11, PTK2, DEFB125, UBE2V2, GRM2, CXCL8, PLK5, UBL5, ELFN1, OR13D1, SEMA3A, WBP11, CNTLN
Column: pone.0200003.s006.txt--Unnamed_224

Genes (694): IL1A, IL7R, PAK3, AKAP6, LYPLA1, IL33R, GBA1, DGKD, SYT10, SLC35B3, ST3GAL6, SCN11A, ANG, EPS8, H1-0, CAPZA3, SLC12A8, PPP1CC, ARRB1, RRS1, MFAP2, MEGF10, HMX3, OGT, OXT, INSR, HSPA8, PML, OTULIN, CLPX, PRKACB, RSPH1, RAB3D, AK2, ZFYVE21, DAB2IP, DRAXIN, ATP2C1, ASB11, MCIDAS, RNF4, CACNB4, CD14, NFATC3, TARS2, TAF7, ACACA, RSPO2, LAT2, DNAJC6, JPH3, CORO1C, HAO2, NHERF1, ROM1, PMM2, ATP6V1C1, DLX5, UGT1A7, OR4S2, AP4S1, NCOA7, TLR3, SIGLEC15, RGPD2, MRPL27, SSTR3, SEMA5A, GSN, PDSS1, SPI1, NOX5, SDHAF2, BFAR, HBS1L, SCN4B, TMEM64, PCMTD1, PPM1K, C1QTNF2, NFYA, ERCC1, DENND3, KISS1R, RHOB, NDUFS4, RAC3, ITCH, NMD3, CLEC6A, CRYAA, MEGF8, UBA52, OR5AC2, ENO4, GP1BB, GRM6, TBCCD1, GYG2, ASTE1, BAG5, RP1, SAG, EVI5L, PARP16, RPS27A, MED29, OR7A17, FGF23, PSMC4, LCE2D, KIT, EXOSC2, RPP38, IQGAP3, RP9, LZTS1, CITED1, PSMB8, HSPA1A, ITGA9, KIF5B, INSIG1, ARRB2, ITGA6, LIAS, PRKAR2B, SEH1L, NECTIN1, ANP32E, MAP2K6, BTRC, LSM5, EPHA1, KIFAP3, DEFB4B, TNFRSF11A, IL16, GGT7, ELAVL2, FGF13, MRPL52, AGER, RIPK2, MAK16, NUP88, IGF2, ATP6V1G1, SOX7, HLA-DQA1, WIPF2, GPI, ECT2, KIF18A, IL2, NARS2, VAMP4, GLUD1, SIL1, PAXIP1, LYZ, NCBP1, PLK4, OR6C1, ITPR2, DYNC2H1, TFAP4, EFNA5, PPP1R9A, CAMTA1, NCK2, SRCIN1, ATP5PD, FSHB, ADRB2, SLC35F6, ITGB1BP1, PLSCR3, CACNA1A, PKD1, CUL5, ICOSLG, SLC1A7, USP9X, NRM, NPPC, OR52M1, NRAS, GAL3ST1, NHLH1, PLEKHM1, CTDSP2, KLF4, MPV17L, KATNB1, BRCA1, H3C3, YRDC, ATP1B1, LEP, UQCR11, UBB, GRM4, RSPH9, CD9, SVIP, PDCD4, AZIN1, RAB34, USP4, ZEB1, RALGAPA1, CDKN1B, GNAS, AP1S1, CTNS, HGS, CYB5R2, PROX1, MYO1B, NSUN2, MPST, BEST4, NEK9, L3MBTL1, ATP1A2, JADE1, CD86, PHAX, CDK1, RAB26, EIF2D, OOEP, RNF20, CTNNA1, SLC28A2, DAZAP1, CCND1, ACTN1, BLK, NDUFS2, HTRA2, ZNF830, IFNA10, ADAM17, EDNRB, KIF17, USP47, DNAAF1, MMAB, SCRIB, EIF2B2, RAPGEF2, LYRM7, GOLT1A, PTGS1, HIBCH, TYSND1, ARPC4, CLSTN3, PCDHGA5, CLTRN, ITGA2, NEURL1B, ADORA1, DNAJC5, FGD2, PSMB9, SPDL1, SLC26A5, GHR, MAP4K5, NLRP12, SLC39A14, KCNC1, DUSP5, BRK1, LEF1, CLDN18, ADIPOQ, NLRP10, UCHL5, CAPNS1, AKR1C3, GRIN2B, SPTLC1, VPS4B, MLXIPL, WASF3, VDAC2, TRRAP, SLC7A5, GTF2H3, PSMD7, FUZ, IL18R1, THRAP3, WNT7A, EPYC, LGALS3, LATS2, PHF21A, ANXA5, MAPK1, SIRT4, MICB, AGK, CPNE6, PTS, FOXC2, PPP1R13L, PROP1, SLC25A14, EMILIN3, PGAM1, FMR1, TREM1, PSMD1, EPHB2, PIWIL2, ANAPC5, CCNB1, THRA, RPS2, AK9, PRKAG2, PSMD11, COL18A1, PIK3R3, NF1, ARHGAP32, ITGA4, AP3M2, EDA, NMNAT2, PDCD6IP, SURF1, MTFR2, MSX1, MAP2K2, BRCA2, CTSD, PTPRS, CACNG8, ZMYND8, RAG2, PFKL, UNC13B, SULT1E1, SEMA4C, STX1A, RPL17, DERL2, ATP9A, MCCC2, ITGA2B, TOX4, UGT1A8, TCP11, SEC22B, SELENOS, MRPS18C, AKT2, GABRA5, SAMHD1, SRGAP2, CDY2B, MAS1L, TOM1L2, VTI1B, ADGRB3, NKX2-1, SLC38A3, ATG3, LRFN1, HSPA2, SLC1A1, B3GAT2, PLXNA4, HTR2B, RERE, OXTR, IL31RA, KCNH6, DNAJC27, ZC3H12A, GMFB, PREX1, COPS3, PTN, ADM2, PACRG, PDE8B, KLRK1, SPNS3, POLB, PRDM9, DYRK2, COG7, TNFSF9, PLA2G4C, XBP1, P2RY2, GPR87, FOXK2, DGKI, HACD3, CUL2, RBM4, UBE2O, PAX8, SHH, ESR2, HMBOX1, ATM, PRKD1, PGAP1, KRTAP9-1, DSTN, CHMP2A, SIRT2, HOXB3, DNAJA1, OR9K2, MECP2, DPPA3, COPS5, MDK, GAL, CCR1, JARID2, AGRN, CABP4, SLC4A4, STAT1, ATP2B2, ADCYAP1R1, NRP1, COLEC10, MAP2K3, PRKAR1B, DCX, GEMIN2, CD24, GFAP, UCHL1, CUL3, AP3B1, EYA1, DERL1, COX6A1, DEFB128, KCNK1, ELANE, WFIKKN2, KIF20B, CDKN2D, FMOD, MRFAP1, PPP1R26, M6PR, GABRB1, GPSM1, MAGEA3, NRXN1, ACOT11, TXLNA, THOC5, MTNR1A, RPP21, NRSN2, SCN1B, ADM, TMEM215, RIT1, CCL20, PTPN1, KCNQ3, HMCN1, RLN2, GPER1, WRAP53, PIK3C2B, PFN1, ZNF106, GPX1, DDX39B, SDF2L1, ATRX, SYCN, RPS6KA3, DEFB103A, CAD, FAS, UBE2V2, CREB3L1, STAT2, SLC32A1, CORO1A, AIDA, NCF2, SPAST, AMBRA1, THEM5, OR52A5, CTSV, ANAPC7, PIGU, TCF7L2, CNP, FGF20, IGL, ADAM8, TMED2, MOCOS, ATP7A, SLC24A3, DOT1L, SRGAP2C, TLR6, LEFTY2, BMP1, PSMD9, ZDHHC17, SLC30A8, AGTR2, BCL9L, ZAP70, KLHL13, SKI, CYB5R1, KRTAP1-4, ZNF385A, STAM2, DPAGT1, SOD3, TAPBP, G3BP1, ACE2, RPGRIP1L, ZFAND2A, SCN5A, RASGRP1, PYGB, ZSWIM9, PSG3, NGFR, ATP2B1, IFI35, MPO, CHD4, RPL7, TNFRSF18, GMPS, CD59, ESR1, GRHL3, STX2, SLIT1, KCNJ5, B3GALT2, FGF16, COPS7B, RAB3C, DSCAM, DTD1, PAFAH1B1, COL1A1, GHRL, DAG1, MYD88, IRAK4, DEFB106B, TARBP2, GCLC, NPHP1, CYP2A7, PTPN2, CD19, RAB38, SPINK2, TRAPPC2, MPZL3, AZU1, RAB23, EDNRA, FOXO3, MMP7, ZACN, ITPR3, P2RX1, CCL5, SNCG, BMP4, CXCR4, SREBF1, NOTCH1, IL13, TMBIM6, ACP4, SEMA4A, RMI1, H3C12, RGS4, HS3ST3A1, MVP, CATSPER2, KMT2A, PPP1R36, PPP2CA, ALG5, TBX20, EVL, GABRG2, EXOC1, RAB11A, AAMDC, PRKCA, FGD4, BCL10, LILRB1, PDGFRA, ESRRA, NCKIPSD, UBQLN2, HLA-DMB, CEP41, NOS1, RHOA, JAM3, PPIL3, FABP1, RXFP4, CD44, FN1, HLA-DQA2, NPHS1, GPR68, SUMO1, RHBDD1, MEF2A, C1QC, ALX1, ZNF2, MBD2, KCNA1, SYNPO, GDF3, TGFB1, SPEF2, YBX3, SV2A, SLC12A5, OR52A1, CANX, CHMP4B, NFE2L2, FGFR3, WNT7B, SPHK1, WNT5A, SLC30A1, RNF207, CEP250, GBA2, WNT4, NAPG, MTOR, SLC17A4, ZFP36L1, ABLIM3, HUWE1, NT5C, TOPORS, SLC66A2, BDNF, HNRNPA1, DBI, APP, MMP1, FLOT1, TACR3, OGG1, COL14A1, ARHGDIA, MTMR4, SNX13, GPC3, NECTIN2, CCL11, RREB1, CRY1, IKBKG, CLMP
Column: pone.0200003.s006.txt--Unnamed_225

Genes (688): UBA52, KCNH2, JMJD6, SLC6A2, LACRT, WDFY1, RBM41, IL5, COL4A1, CYLD, IPO5, EED, RAPGEF2, PLEK, CTC1, SLCO1C1, FLT1, SLC5A1, SMURF1, F7, COMP, MPST, GRB10, NCF4, ALDOA, SRCIN1, DIAPH1, DVL2, SLC17A7, CCN2, PGM1, CAV1, CASQ2, OGT, ALDH1A1, FOXA3, PPARD, KDM5A, CDK13, NFKB1, C3, ETV5, TNFRSF10C, DNM2, VAV1, PPOX, CLCNKB, GRAMD2B, CCL3L3, STXBP1, USP33, PAPSS1, NLRC5, DYNC1I2, FGF1, DDOST, OGN, ZP3, PGS1, DHODH, OPHN1, STAT5B, AGTR2, NOXO1, DEFB130A, KLF4, RIPK4, GAK, MAPK8IP2, PDCL3, PREX1, LIMA1, NGEF, YME1L1, PTPRO, SOBP, RAD51C, CALR, PYCR2, FLNA, PDS5B, TAF1L, SEMA7A, ENPP7, PRDM1, LCT, HSPA1A, COL14A1, ADAT1, RET, IFNAR2, PSMD9, CDCA5, CNN2, RB1, RAPGEFL1, RARS2, IL2, WIPI1, HIF1AN, NTRK1, CCNE1, GABRR1, MACF1, TCF25, POLN, STX3, PLCG1, MIB1, DEDD2, WNT1, SOX1, ADIPOR1, ENO3, IL7R, BNIP3L, ERCC4, ASPH, APLN, CDK12, TAF1, LIG4, POU3F4, GPR21, NUCLEOLIN, TNFRSF25, H2BC11, TENT4B, KIT, MCL1, DRD2, YWHAZ, LYZ, MGAM, TFE3, LEP, SELENOP, SMAD6, UBB, CEP120, CTHRC1, HAND1, UMOD, GCK, FGF10, CALM2, ASNSD1, SMARCA4, PON3, SEMA4D, DPP10, SLC1A4, CUL2, PSMB10, PRAM1, ENTPD5, IFI35, CCL24, ZNRF1, PIEZO1, RAB3A, CACNA1B, KCNJ6, TNFRSF10B, STARD3, EPHA4, PRKAA1, MAT2A, SC5D, NRSN1, NDRG4, SENP2, FGF9, FITM1, TENM1, PHKG1, PSMB1, HTR1A, ATP1A2, SLC1A2, HNF4G, CPT2, DNAI1, MAP3K5, HAT1, UBXN11, MAP3K1, UBR3, WASHC5, GAD2, RPL15, ASIC5, CEP290, LGMN, TP53, LPIN2, CLPX, ARL8A, ENAH, PPP1R2B, CHRNA2, IFIT1, HOXD9, ASPHD2, MAP4K3, SERPINF1, CYFIP2, CXCR4, WNT10A, SCNN1A, RBCK1, MIEF1, PAN3, PAX6, LIAS, MBTPS1, DLG4, EID3, LYPLA1, HLTF, RPLP2, TGFB1, YWHAH, WNT5A, EXOSC3, UBE2V2, TRIM5, ANLN, MPL, CDK16, MVP, ADRA2B, CLEC6A, UNC93B1, LPCAT2, ICMT, CENPF, PMPCB, GRIK5, SPATC1L, CASP8, OR5P3, ZNF205, HOOK1, ZNF3, PTPN5, BCL2L11, RASA1, CHMP4B, GRM3, TDG, DLL1, KLB, DUSP1, P2RX7, PCSK9, C5AR1, SELE, UBE2G2, DNAAF1, PSMD1, MFGE8, MAP6, NFYB, FEZ1, RNF40, OXTR, FGF23, EGR1, FEZF1, GET3, SFRP2, TRAF6, SNRNP40, FOS, RAVER1, SCN8A, ABRAXAS2, PTPN11, MRPS28, VPS4A, MYC, PLK3, LAMA2, LTBP2, NUP37, PDE4A, NCK1, GPHN, ROBO1, TRPM6, CEP164, LRRK2, G6PC2, PRKAR1B, AP3B2, APOA5, DCT, CBLN2, TUBGCP4, ATP6V0A2, SLC9B2, MEX3C, ECT2, ANXA5, PRODH2, PLG, PLSCR3, ZNF93, CHD3, IFNA2, RPS6KA5, JAK2, CXCL16, MVD, H2AC1, KIF16B, IRS2, TET2, PPP2R3C, PPARGC1A, SGPL1, ERI2, CLOCK, MASP2, HOXA6, SDCBP, MAVS, NPFF, UGT1A1, LCE1B, KRAS, PPP3CA, SETMAR, PDE3A, TPH2, FCGR1A, CSE1L, ACADSB, WFS1, LRP5, ITGB8, PPP1R9A, S1PR5, TRAF4, RARA, NR1I3, H3C12, SNCA, SCO1, ZNF304, ADAM23, RPL13A, BRINP3, PFKM, SAA1, TPR, PIBF1, VPS39, S100A7, OR1J1, SSTR3, SSTR5, HACE1, VSIR, VEGFA, DPM3, SLC8A3, TNFRSF18, TNFSF18, ACOT12, FRG1, DUSP8, KIF3B, TP63, TBX20, SLC18A3, APRT, SLC25A37, UBA7, CHCHD4, ERCC1, PI4KA, DKK1, SFXN5, HBD, RFX2, BHMT2, FOXC1, SPINT1, KCNH1, SIX1, AURKB, IFNG, CLSTN3, CD36, RAB8B, CRTAP, LPA, DST, LGALS3, ACTN3, GBP1, AGT, SLC7A13, HNF4A, JUNB, PGLYRP3, BCL2, MYOG, PRPF19, PSMC5, LPAR3, RPS6KB2, DAXX, GCG, TLR4, VTI1A, SLC6A17, HRH4, GM2A, GULP1, CNGA3, UBE2D2, SEMA6A, GUCY2D, WEE2, CARTPT, CAB39, GABRA5, ADRB1, MTMR1, SFRP1, PRTFDC1, DNAAF2, RAB7B, TBC1D1, NLGN2, SPO11, CEBPA, HM13, OR51M1, SEMA3A, CILK1, IFNB1, ANAPC1, SPATA31A5, HLA-DQA2, TRMT2A, SRSF11, AMER1, NUP58, TEX22, TNC, AVPR1A, MRPS6, AIF1, LIN7C, ELOVL1, CELSR2, SYT2, LOXL3, VPS11, SOX5, MAPK3, PACS2, ARAF, SLC28A1, SQLE, PRDX6, STK4, SLC33A1, CGAS, CYP26B1, EPHA5, SPDYE4, STEAP2, IDE, CARD11, SLC26A11, CHMP1B, C1QBP, SUPT5H, OSMR, MYO5A, FOXD1, C8A, JAK3, IL17A, SEMA3D, SLC5A7, CBX5, BRCA2, MYBPC1, PHF21B, METTL14, TFPT, PPP3CC, RAB3GAP2, NRG1, PDILT, ANO6, SGCZ, MRPL28, WDR75, LLGL2, LSM5, RAB23, CDK5, PMCH, VIL1, ATP1A4, NME1, ABCA7, OR4N2, IARS2, OR52B6, WARS1, LYN, ST6GALNAC2, BMPR1A, BIRC2, SYK, PTGIS, LCP1, PCDH9, HESX1, MMUT, ZNHIT1, NUMBL, MRTO4, PSMD2, CRMP1, LGALS9, CRYBA1, STX1A, UGGT1, EDEM3, ADRA2A, CNOT2, TFR2, MYO6, ANK3, SPRED2, SLC32A1, EPRS1, IL9R, GRIN1, GORASP1, P2RY4, TNFAIP3, PTPRD, RACK1, HOXB4, BLOC1S4, CARD10, SMO, SYT16, SPOCK1, PRR4, ZNF200, SIAH1, ULK1, ATP6V1G3, GLIPR2, RHO, BMP5, OR9I1, RALA, DAGLB, INPP5B, LZIC, SLC19A1, RAD18, DSG4, REST, ACVR1B, SHFL, VEGFC, IL18BP, ECPAS, EEF1A2, TMEM40, LILRB1, NDUFV2, S100A6, UBA3, TARBP2, TRIM40, ATRX, GPR171, DNMT3A, H1-6, ZNF808, FAU, FN1, LDB3, BCL3, ITGB5, MT3, RUVBL1, SIN3B, IL12B, GLMN, NKX2-8, PRKD1, RPL41, WFDC8, STX19, RUFY1, SLC13A2, SOCS1, ATF3, RPS15, PLK1, CDK5R1, PHGDH, B3GALT5, OR9A4, DRD1, MICB, PAX9, FZD2, GDF5, DIS3L, BAG1, OSM, MRPL52, GLRX2, S100A9, HDGFL3, MSN, RPH3A, PRKCE, PAX2, C1QTNF1, MSMO1, RNF144A, TMED2, SLC8A1, FOSL1, CPB1, XCL1, SERPINA11, ARFGEF2, SLC25A26, CCNC, SLC16A5, BRCA1, SCRIB, STK39, AXIN2, GREM2, APOD, CEACAM1, CD86, ARHGEF10, TCP1, PSMA7, TEX101, ABL1, EPS8L1, YES1, TMBIM6, SREBF2, KRTAP10-12, HLCS, SHROOM1, SORBS3, SLC8B1, EML2, TMTC1, NRP2, PDGFB, CAST, SLF2, KRTCAP2, MRE11, CLIP2, CLCA2, HLA-DPA1, SERPINA6, FXR1, BCL10, DUSP6, SIAH2, SLC7A3, OPN1SW
Column: pone.0200003.s006.txt--Unnamed_226

Genes (685): DACT1, MRPL42, PSMD6, TGFB1, NR3C1, MED21, PTPRO, GRM8, GABBR2, HNRNPA3, HSPA1A, VMAC, DISC1, IRAK3, RNF166, H1-5, HSPA8, SLC9A3, SLC4A2, GDF6, DMTN, UMPS, SELENOS, USP47, EIF3H, ASCL2, SLC17A8, ENPP2, SNX5, PNLIPRP2, ABCG4, PPP1R26, GAS6, DRD4, NOD2, CNGA1, HYCC1, CSRP3, XBP1, BMP7, GPAM, IMPDH2, CWC27, DNM1L, MAPK1, ARL6, MEF2B, PRSS12, FZD1, NOG, CPT2, CASP3, BUD13, PAN3, PSMF1, LHX1, SMO, GSK3B, LTF, NPR3, POSTN, ANKRD1, LRRN4, CD46, CHCHD4, IFNAR1, INTS3, SLC5A11, OR4D9, UPF3B, EZH1, NOC4L, MAP2K4, FBXW7, LILRB1, FGFR1, RGL4, AKR1C4, CACNA2D4, H1-2, CES1, NPHS1, GABARAPL2, FRS2, RAB27A, GJD2, ATL2, SLCO1B3, LMO7, TRIM25, RALGAPB, MVB12B, PRODH, GCDH, PDK1, CYP26B1, SLC16A6, MILR1, CNTN2, ACOT2, NXN, LIMK1, SPMIP4, P2RY6, SMG8, GPR12, NBL1, HIPK1, GABRG3, WASF1, TNS2, MALT1, PIK3CG, MTA3, KCNMB4, RUNX1, C6, CAV1, HSD17B8, BTRC, NKX2-1, CASP9, AGO1, VIL1, SUSD6, MNAT1, CARD9, NTRK3, PNP, RPS8, AKR1A1, ARF1, BBS4, F7, ACOD1, PAX5, ETV5, GRB14, FIS1, SLC10A1, SCIN, BAK1, GALNT8, ADRA1A, MRAP2, WNT2, RIPK3, PHGDH, ELF4, CABYR, PDE4D, SYTL1, PRMT6, RNF168, DNMT1, ARF4, ATP6V1B2, DMRT2, CARTPT, CELF4, DAB2IP, APOA1, ATP7B, DNM3, TBXT, SLC31A2, PCSK1N, LRIG1, MYO10, CCL3, PROK1, GDPD4, COA4, NDUFAF6, CR2, HES5, HRAS, RORA, BDKRB1, UCHL1, GUK1, IL12B, RAC1, CEP350, BCOR, IL1A, ADAM9, PTGS1, IL10, CDH26, PLEKHF1, CSNK2A2, CD44, H2AB3, HS3ST3B1, ATP6V0D2, IL1RAPL2, NR4A2, TESC, IKBKB, ACP5, C4BPB, VASH2, PTK2, IQCB1, CYB5R4, ADAMTS10, GRIA1, PLA2G1B, AHSA1, CLEC2D, RARG, TERT, CHST14, PTPRU, ABCC4, FCER1A, DYNLRB1, CUBN, CASP1, STX4, WNT1, TLL1, KCNJ16, RFK, ITSN2, MAGEL2, FZD10, ZNF10, SEPSECS, TCFL5, PLA2G2F, TMEM131L, IFI16, ASF1B, GALNS, ATXN3, GTF2H3, ADIPOR1, KRT85, CALR, SLC39A8, SCX, PRKRIP1, CCIN, WNT3A, PRPF19, ERCC2, PCDHA2, RPL7, RBM42, FBXW5, HCRTR2, SCRIB, DSP, CCNF, CEBPA, ASS1, FLT1, PTPRJ, NPY1R, NGFR, PRKACB, MAP3K13, NR5A1, DMD, UBE2M, SOCS5, CA4, EVA1B, PHF13, CYB5A, HAS1, CLEC7A, PSMA7, UNC13B, IL4, ETNK2, OR5H2, DKK4, YWHAG, CDK6, PIK3CA, THOC1, PSMB10, OGT, DDX50, CDC5L, PER1, SPARC, PPP1R3E, TBK1, MISO1, GORASP1, ALOX12, TPCN1, H3C12, POLH, KCNN1, HS6ST1, SLC25A12, INSRR, PSMA8, PXDNL, SLC38A11, RPS18, CD38, FPR1, CCDC88A, RNF186, ANK3, B3GNT5, DNA2, GALR2, EGR2, TNFSF9, CNGA4, AZU1, BCL2L12, ATG4C, ITGB5, SHH, MPV17L, VWC2, CETN2, CLEC5A, EDA, IGSF9B, EPS8, PRODH2, MX2, RTP3, WNT5B, PRDM1, INSIG2, RNF6, CYP4F12, STKLD1, CTSS, MEF2D, PIK3C2B, FOXF1, GHRHR, SLC26A2, HAX1, CNOT10, MDM2, SCAMP5, NCK1, UTP14C, ZSWIM6, RPL34, RLIM, HADH, ADAM17, OR8D1, PPM1A, H4C11, PROX1, MASP1, SPTLC1, INPP5D, MRPL18, ADAMTS16, OR6C76, ERCC6, PPY, DNASE1L3, PCSK9, ELK3, GPRC6A, FKBPL, PRLR, C5, ATG101, APBA3, USP36, RHOD, CARMIL2, PRSS2, PRND, KIDINS220, DZIP3, WAPL, EDNRA, TULP1, NELL1, SPIDR, GUSB, PPARGC1A, SNX6, ADNP, LCP1, SLC30A2, KCNG1, TFAP4, RUFY3, KAT2A, WNT8B, PSEN1, LRP4, FFAR4, SIRT4, SERPINE2, LGR4, NEK11, CSE1L, HMG20B, VCAM1, BYSL, ADCY3, ATP1A2, PIGN, MTMR10, CYP1A2, CREB1, MPZL1, CUL3, CD180, TBC1D10A, B3GALT1, FSHB, FAM131B, IGHMBP2, AARSD1, CDC42, WT1, SGSM2, DHX32, C1QTNF3, IL5RA, ACSL3, BCL2, SCARB1, PPP3CA, MYH4, SDC1, APBB1, NDUFA13, EPB41L3, TUBGCP5, AADAT, NCOA3, CDC26, AGRN, TGFA, HCLS1, EEF2K, CCL19, MTCL1, TSPAN15, KIF2A, PROM2, ITGB1, PRKAR1B, SDF4, IGF1, KRR1, BIRC2, GSX2, TGFB2, HCAR1, KCNMB3, MTHFD2L, SETD3, ENPP4, SIX4, LPAR1, SCN3B, MICU2, DUSP26, CASQ1, GNA11, DDX60, DRD3, ACVR2A, H3-3A, CCNT2, ATP11C, DNAAF11, HACL2, AGPAT1, UBR1, MMD, TBX2, IL3, ANAPC1, OR4A5, VANGL2, GTF2H2, ECE1, ANPEP, KRT2, CXCL10, DAB2, DAB1, PDCD10, SLC11A1, PAQR3, DOCK1, SIAH2, KAT5, RPS9, HNRNPD, ATP2A2, GDE1, EFNB3, PRKD2, OBSCN, MYO1C, GNB1, MAPK11, FNIP1, NRBF2, PPP1R13L, WNT2B, ARPC5L, EDEM2, KCNC3, MAF, PSMB5, PPDPF, HS6ST2, SLCO2B1, PSMA2, ZFHX3, CUX1, ANXA1, CAPN5, RAB10, GNAQ, PARVA, BECN2, INHBA, IL4R, STRN4, GREM1, PRORP, CEBPB, AMER1, BAX, NIPSNAP2, NUP155, CCL2, PKMYT1, SLIT2, ADD1, ACTR3C, ACAA1, HADHA, NPAS2, FGF7, CD86, FGF2, AURKC, ABCB10, PDGFC, NUP205, PIK3C2A, AOPEP, TMEM74B, PRMT2, CLASP1, LAMP2, SLC4A11, INPPL1, KATNAL1, TLR4, NLRC4, VIPR1, KALRN, AGPAT2, FRG1, APOB, BHLHA15, SUFU, DST, CRYZ, GABRG2, NOS1, PRKACA, TACR1, TNFRSF9, SNX4, ISG20, TAOK3, BNIP3, WIPI2, KCNE4, UNC13A, MUC2, EXT2, ITPR1, RSU1, CCL22, ACTL6A, GSC, CXCR5, CITED1, SEMA3C, HACE1, ITGAL, YPEL3, PTEN, POU4F2, EDN1, HLA-A, NCS1, SLC35B2, SOST, OR4C13, RRN3, MYO18A, ID1, PFN2, ADAR, TNKS, MYO1D, ATP9B, PHF12, FCSK, TMEM203, HSD17B10, PTPRE, IARS2, DCPS, CCDC40, HGSNAT, GJA1, GATA3, CALM3, RBM15, ELAPOR1, NFATC1, SLC22A5, CFAP46, RNF139, ACAP2, BTG2, MGARP, TAAR1, SNCA, MEFV, SLC24A1, KNL1, CAV2, ATP6V0E2, PIK3R2, NALCN, IDUA, NECTIN2, FGFRL1, KCNK2, VPS37B, SPTAN1, COL11A1, FOXN3, RPL11, HES1, PPIF, CPOX, NKX3-2, OR4K2, H1-4, PDLIM7, EPHB1, TRIM22, MMP26, HPS6, RPS29, CAD, RPS27A, MYPN, NKX3-1, KLF4, TMEM176B, CNTNAP1, PAFAH2, UXS1, SERAC1, CAPZB, KIF6, CROT, PRR5, NECTIN1
Column: pone.0200003.s006.txt--Unnamed_227

Genes (691): RIC8B, SPO11, PLXNC1, PSMD6, GOLIM4, OSTM1, NKX2-6, HAVCR2, CXCL17, TP53BP2, EFNA5, PDCD10, OTUD7B, PPP2R1B, HNRNPH1, AGT, DUSP19, OGDH, CASP3, ECT2, TEAD3, NFKBID, ZNF12, SEMA6C, FAS, VPS13A, COL5A2, FOXP2, BCL11B, RORB, GCLM, KRTAP9-9, PROM1, TECPR1, CASP9, ADCY2, STAB2, TLR4, AHR, H2AB1, GAS2L2, DCAF11, NUB1, MEN1, TTBK2, SMPDL3B, SRCAP, TRAPPC1, NCF4, SLC27A2, MFN2, ERLEC1, PTCH1, C3AR1, RAB2A, CBX7, FXYD1, CCL8, JCHAIN, SRD5A1, CPB2, HTRA3, KIF1B, RENBP, BIK, IRX5, ZFPM2, GPLD1, GABRB1, S100A8, CARMIL2, IFNL1, FZR1, ASPH, ENPP4, GGTA1, SIRT7, RPL23A, GATA2, NTF4, CREB1, PTF1A, NPEPPS, MTA2, ARHGAP21, IZUMO2, S100B, KDM3A, LST1, CDK5R2, INSR, APCS, CD40, SOX9, SMURF1, SHISA9, STC2, PARD6B, DBF4B, SPDEF, MEOX2, PGR, PRKAR1A, LIN7A, RNF126, TNF, TMCO1, SOCS3, PLPP3, RAB30, PANK1, DDIT3, GAL3ST4, TMED1, DDN, CHTOP, IL15, CSNK1G2, MRPL49, GNB1, ANXA13, ADAM11, BDKRB2, ARHGEF15, POLR1D, ASNS, EDEM3, ALPL, NUDT14, KCTD10, KCNA3, AKAP13, STX2, RPL8, EPB42, PIP5K1C, TFPT, ANO5, LARP1, MICALL1, MBD6, RCHY1, GAD1, EPHA4, RNF40, BACH1, SKI, UNC13D, LBX1, TLK2, PLA2G12B, CDC50B, MFSD8, NCAPH2, GFPT1, SNTB1, ANKRD1, PRKCQ, SLC25A12, EBNA1BP2, MBIP, SSH1, CPNE5, RACGAP1, RIC8A, GCH1, SLX1B, NEDD4, PRKAA1, RELB, VPS26A, MVK, RPL10, SNAP23, ADAMTS7, PSMB6, SYT3, YWHAG, KCNMB3, IFI27, ELMOD2, CCDC66, DGKD, CNKSR3, HSPA5, KIFC1, LHX9, RTN4R, LGI1, NMUR1, LTB4R, AZIN1, MAML1, CDC7, COMMD7, TRAF3, E2F7, AHCYL1, LGALS9, PPP2R3C, THEM4, CYP3A4, IER3IP1, OR7G1, PRDM14, SERPINC1, HSD17B4, KCNJ2, COPB1, ASF1B, SLC16A7, UVRAG, WRAP53, IDE, DHFR, CYP39A1, RP2, ZNHIT6, CASK, JUP, HYAL3, WDFY3, TIMM8B, SLC39A5, FKBP1A, FHL1, STOML2, EPB41L2, CEL, SAA1, DICER1, PRPF39, PIK3CB, KCNS2, PML, TMPRSS2, KIF23, ERCC5, IFNGR1, TNNC2, LAMP3, RHOT2, AXIN1, GNAT1, ETV4, DEFB127, TMPRSS11F, NME9, SLC40A1, P2RY6, YY1AP1, PGAM2, ACY3, PON1, ACTN2, BCL3, PSMD3, SEC24B, GALNT3, NDUFAF2, LRTM2, SPN, NAA16, ZC3H12A, SLC22A8, MSANTD1, P2RY11, STEAP1, PRKRIP1, CDK1, H2AC6, HLA-E, KCNA2, PSMB4, GTF3C5, LDHD, HMOX1, SEMA4D, GMFG, CATSPER2, AGXT, CCL15, PIK3CA, BLOC1S2, SLC34A1, IFNA8, OR51L1, AGRP, MYB, SREBF1, VAPB, CYBA, ADAMTS16, PROCR, FARP2, SLC37A3, TOMM7, FRAS1, FYN, FOXO4, TCF7L2, PRPS2, GRINA, RPS8, RAB3C, TIMP2, TP63, NBPF3, CCL11, ATP6V1B1, EPHB3, CCL19, GRIK4, CLPX, BCAP31, BRK1, FBN2, CPE, RPS6KB1, CTSG, GOLPH3, MDH1, TGFB2, KCNJ10, GABRR3, NFE2L1, AGAP1, ADAM10, RRM2B, HNRNPK, SOX4, NR1I2, F2R, PIGP, JUN, CNOT8, ATP8A2, ACADL, NOS1, KIZ, ATP5F1B, LDB2, UNC5C, UBASH3B, CPTP, HAS3, SLC34A3, SHMT1, VAMP8, ADGRL1, POLG, CDH2, TIMELESS, CCN1, DAB2IP, ABCA7, CCL24, LAMTOR1, PTK2B, NEFH, PADI6, P4HTM, PIP4K2B, CD2, RPS14, RBM15, SULF1, SLIRP, KCNN1, AMFR, CYLD, ZP3, CALR, NPAS4, MRPL14, ARHGEF3, AGTPBP1, KIF21B, FGF8, EPB41L3, BCL2, COLEC12, DYRK2, AIRE, SMARCB1, UPF3B, TRIB1, EPHB1, PPT1, PPP2CB, NEK10, CCT8L2, SLC17A9, SF3B6, FZD4, GDF1, VAMP2, SIN3A, HSD17B6, HOXB1, HYAL2, PIGW, RPS18, GINS4, ZNRF1, RHBDD1, SLITRK4, DMTN, FOXH1, DUSP26, NODAL, PDE6H, DDHD1, YIF1A, FGD1, YKT6, BAMBI, VPS28, POU4F2, HTT, RAMP2, S1PR3, CKAP5, GEMIN5, KNL1, HRAS, C1QTNF3, DIAPH1, SSB, TANC1, CDKN1A, NOX4, CTNNA2, CDH1, H3C7, SSTR4, C8orf44-SGK3, SRCIN1, OLIG2, KIF3B, GPC1, NCKAP1, MRPL37, IL7, DCAF13, POLR1C, SERPINF2, ALDH4A1, FPR2, OR6C65, OR51B6, ANXA3, NCK2, ATG10, VEGFA, PRRT4, KRI1, OFD1, ATP2A1, MAP3K11, HAO2, NME4, PNPT1, SLC24A1, DYNC1I1, GNGT2, STX5, TAB2, TGFB1, NRF1, GAS6, THOC2, ETV5, MTHFD1, JAK3, SSBP3, TLR6, CHD8, PFN1, GSR, NDE1, BBS1, FSD1, PDGFRB, DENND1A, RAB8B, PLA2G1B, TTC8, PHF8, KRT14, MGAT4A, NTN3, SKP1, ADAM17, ZNF274, ERN1, P2RY1, AIM2, CIMAP3, FES, SLC8A3, BMAL1, CASP8, RAET1E, YWHAB, DHRS9, BEST2, MAP1S, YES1, PSMB3, MRPL3, RANBP17, CD55, PDCD1LG2, SFN, IGLL1, PSMC2, IHH, FH, UCN, RELA, PRPSAP1, TMEM225, NLRP2B, MRPS2, AXL, RIGI, TNFRSF10C, SHANK3, GPRASP3, ARAF, ULK3, MBTPS1, BAD, ABCG2, SULF2, TSPY3, AVP, MCMDC2, SMARCC1, RPL38, DROSHA, TAS2R31, GHRHR, RC3H1, RAB31, DRD3, GNG2, SIRT1, BCL10, PELI3, ADAMTS13, TCHP, NOTCH1, GPC5, PTCHD3, VPS11, STK38, ASXL2, ACTR2, LIPE, TEC, TPR, CHD7, RHOU, CREB3, RPS27L, CHMP5, KCNH5, RNF43, FRMD7, EZH2, LBP, ILDR1, SYT5, ARPC3, ATP2B1, HTR7, KAT2A, LPAR3, PKD1, HLA-DRB1, BCL6, SARM1, RIPPLY3, ADCYAP1, BTD, SLC16A11, SFI1, OR4K13, EEF2K, DDIAS, RUNX1T1, COBL, LDB1, H3C15, LPO, TAF9, OLFM1, ETV1, NCF1, UGT1A1, SPON2, CNOT2, ZNF345, KGD4, PPP1CB, TNK2, RHCG, CD38, BMP15, PDGFRA, NUDT15, ZP4, RPS27A, RRAGA, SNX7, E2F2, NACA, GPM6A, LRSAM1, ACSL4, HSD17B8, DEFA5, G6PC3, SLC10A4, IL23A, DRD4, OLR1, PPARGC1A, PRKACG, CTC1, ARHGDIG, PDGFA, WNT10A, CALCOCO2, ANKRD6, CHMP4B, KCNMB1, CRYL1, MMRN2, GPR65, FGA, FZD7, RANBP1, TAOK2, INPP5B, BRDT, DCXR, TXN, MIF, ME3, KRTAP24-1, LIMS1, QKI, FAP, SEMA3B, AGPAT5, CRIPTO, MAL, ARHGEF37, GAB2, CDK5, MMP9, YAP1, PPP1R13B, CHRNG, PEX2, RPTN, ADCY7, CLIC3, SCN1A, BOK, SLC30A4, PPRC1, BCL11A, MMP2, NFKBIA, PPP2R5C, HAP1, MAP2K2, VANGL2, ABCC4, SLC37A1, GZMH, GGTLC3, DVL1, C8G, ARHGAP9, PCP4, MUC4
Column: pone.0200003.s006.txt--Unnamed_228

Paper: PMC6049916 (part 71 of 145)
